Paper: PMC6872681
Source: Rummagene, which extracts columns of genes from supplementary tables. Genes are given as human symbols even where the study used another organism, and not in the table's order.

Column: Table_4.xlsx-Sheet1-AASDH
Caption: for the GO function term “response to interleukin-15” and the KEGG pathway “estrogen signaling” (**Supplementary Table S4**)  GO functional enrichment and KEGG pathway analysis for genes located within Selection regions in each of Chinese dog populations  Click here for additional data file
Genes (75): ACSBG1 ACTG1 ACTR10 ADAMTS7 ADAMTSL3 ALYREF ARHGAP10 ARHGDIA ARL16 ARMH4 ATP2B1 BAHCC1 CCDC137 CEP290 CFAP299 CNTN4 CRACD CYFIP1 DCLK1 DDR2 DNAJA4 DPP6 EFL1 EPB41 FAAP100 FBXW7 FSCN2 GABRG2 GCGR GRIP1 GRPEL1 HECW1 HGS IDH3A IL5RA IQCM KITLG LANCL2 LEMD3 LRRIQ1 MCRIP1 MECR MRPL32 MSRB3 NPLOC4 NR3C2 NUP37 OCA2 OXLD1 P4HB PARPBP PCYT2 PDE6G PIK3CG POC1B PPP1R27 PRKAR2B RYK SAXO2 SEC61G SLCO2A1 SRSF4 TADA2B TBC1D14 TBC1D2B TMEM200B TMTC3 TRNT1 TSPAN10 TUBGCP5 UAP1 USP24 VOPP1 VSTM2A WASHC3

Column: fgene-10-01174.nxml--Gene
Caption: which have been reported to be the causative genes responsible for dog complex traits (**Table 2**)  The windows showing signatures of selection sweep and including genes responsible for dog phenotypesRCL1MSRB3RSPO2KITLGBMP3
Genes (5): BMP3 KITLG MSRB3 RCL1 RSPO2

Column: Table_5.xlsx-Table_S5-Unnamed_8
Caption: of Qinghai-Tibet plateau dogs, Mountain hound dogs, and Xi dogs, respectively (Figure 4 and **Supplementary Table S5**)  Annotation of SNPs showing signatures of selection in three specific dog groups  Click here for additional data file
Genes (216): ACO2 ADAMTS8 ALOX12 ANHX ANKAR ANXA11 ARFGEF1 ARPIN ASCC3 ASGR2 ASNSD1 ATF1 AXIN1 BDP1 BICD2 C4BPA C4BPB CA6 CABIN1 CACNB2 CAMTA1 CAPN8 CATSPERB CD274 CD2BP2 CD40 CD55 CD7 CDC25C CENPP CFAP299 CHAT CHMP1A CHMP4B CNGB3 CNTLN COG5 COX10 CPNE7 CRAMP1 CSNK1D CSPP1 CTNNBIP1 DAPL1 DBNDD1 DCLK1 DCXR DEAF1 DECR2 DEF8 DIP2C DLG4 DMXL1 DNAH14 DNAH9 DOP1A DPEP1 DRC4 DUSP6 EEF1AKMT1 ENO1 EP400 EPAS1 EPHB1 ERCC6 EYA3 FAM53C FANCA FBLN5 FCRL1 FCRL2 FGD3 GFRA3 GLIS3 GPR157 GSTT4 H6PD HAGH HBP1 HIBCH HNF4A IARS1 IGF1R IKZF1 IL16 INPP1 INSL6 IPPK ITGAL JAK2 KAT2A KDM3B KIF1B KRT13 KRT15 KRT19 KRT32 LEMD3 LMNTD2 LRRC45 LRRIQ1 LRRIQ3 LZIC MAPK8IP3 MCCC2 ME1 MEDAG MLLT10 MMP9 MSRB3 MSTN MTUS2 MYL11 NCOA3 NCOA5 NMNAT1 NOL8 NPLOC4 NSUN6 NTM NUP37 OGDHL OR51V1 OR52A1 ORMDL1 OSBPL8 PCCB PFKFB2 PGAP6 PGM3 PHRF1 PIEZO1 PLCE1 PLGRKT PLS1 PMM1 PMS1 POC1B POLR3H PPP2R3A PRKAR2B PTAFR PTDSS2 PTPDC1 PTPRT PUS1 QPRT R3HDML RAB11FIP3 RAB5C RBP7 RERE RFNG RHOQ RIPPLY2 RNASEK RNF166 RORB RP9 SCP2D1 SEMA3A SERINC3 SETBP1 SLC12A5 SLC16A3 SLC25A33 SLC2A5 SLCO2A1 SNAI3 SNAP91 SPIRE2 SPSB1 SRD5A2 STAB2 STAG1 STAT3 STAT5A STAT5B SULF2 TANC2 TC2N TCF12 TCF25 TEX26 TMC3 TMEM247 TMEM80 TMPRSS12 TNNI3K TNS3 TRPC1 TRPM6 TSPAN10 TSPAN19 TSPAN8 TTPAL UBE3D UNC13B USP3 VPS9D1 WAPL XKR4 XPO4 XRCC6 ZC3H18 ZFAND3 ZMYND11 ZNF10 ZNF140 ZNF268 ZNF276 ZNF335 ZNF48 ZNF550 ZNF771 ZNF84
